Source: Rummagene, which extracts columns of genes from supplementary tables. Genes are given as human symbols even where the study used another organism, and not in the table's order.

Genes (2196): AQP4, GOLGA6L6, CSN3, CTSW, RGS22, ZNF407, NCR3, DNAJC9, PCP2, IPCEF1, ANKRD34B, NEXMIF, ATXN7L2, CCHCR1, NFKBID, CYP27A1, XKR6, SLC17A1, FMO2, SUCLG2, NEK11, KDM2B, TEX9, MACC1, FGF20, MDH1B, DRC10, CRBN, MPPED2, TNFRSF14, HSH2D, CD27, SREBF1, USF3, CCDC125, RSPH14, GRIN2C, DNAI2, ANO8, NEK4, SMN1, ZNF280B, INPP5B, ARGLU1, ZNF189, MYO1A, LCK, CFAP126, NUBP1, ING5, ESR1, USP19, DCLRE1C, PSMA8, GBP6, ELMOD3, CFAP119, KIF27, USP49, TG, SLC3A1, ACSL6, FATE1, SLC28A1, HMGB2, ARHGEF3, TEX13A, EZH2, ACBD5, SCIN, OFD1, KATNAL2, GPR18, LRG1, TMEM161B, ZNF79, PRB4, GCNT3, XK, FOXD4L5, NTN3, ALPK1, FA2H, EMSY, E2F2, CCDC163, SHCBP1L, HHLA1, NPY2R, MYO15B, LMNB1, PPP1R3E, SCYL3, CROT, HLCS, SHOC1, SPMIP7, CDON, TLR1, RTL4, SALL3, SEPSECS, ZNF620, POLD1, CXCR5, TEX26, MAL, PSCA, HDAC11, REPS2, KLRC4, FBXL16, ZNF571, SYCP1, CUEDC1, CFAP206, CCDC158, AZGP1, KIF11, NEFH, ZNF181, LTB, CYP4F12, PLAC8, SASH1, CD8B, TP53INP2, ZNF862, GK, SOFU1, SMC4, PLK4, WSCD1, MYCN, MAGI3, PRODH, VPREB3, SLFN14, SLC1A1, ARNT2, TCL1A, NKTR, SCN11A, CRYM, SPG11, UNG, AMY2A, RNF148, CORO1A, USP37, ZNF648, HSPBAP1, SLC25A21, MEIG1, DDI1, SH2B1, SPAG8, MAP7D2, CAPN9, C18orf63, ARID5B, KCNE2, RNPC3, TSLIG3C, NKX2-4, EFCAB6, DYRK1A, PPCDC, PGPEP1, TJP3, MUC1, KCNIP2, WRAP73, STAU2, SMAGP, ALDOB, ZNF536, AKAP14, GNAT1, PLPP5, GRIK5, SPMIP6, TMEM200C, UGT2A3, ZNF596, SHE, NAT8, CD3E, UGT2A1, MTMR8, MTRFR, MC4R, ZNF606, HAVCR1, SIRPG, ADGRF3, ISCU, CCDC28A, SLC11A2, TBCD, OMA1, ANKRD45, CLDN7, UPK3B, MUC2, SLC44A2, DNAI7, XPC, IGLL1, ARHGAP27, CD7, IQUB, MAP3K8, FAM81B, ZHX2, DPEP1, IKBKB, INPP1, FUT3, B3GALT4, AARS2, WDR62, SLAMF6, LRTM3, KAT6A, TATDN2, ICAM4, OR13A1, MAJIN, CDC50A, ATP13A5, CYP3A4, DAGLA, RLN3, VGLL1, RGS7BP, NADK2, ZC3H6, PGCKA1, ZNF644, CFAP90, CENPW, DUOXA2, CCL28, CTSE, FGF22, AGAP4, NINJ1, RAF1, FAM53B, FAM149A, GALNT12, KLHL35, LGALS2, MAP4K1, ARHGAP26, TMEM71, PABIR3, LDHD, ALG6, ZNF547, OCA2, C11orf21, DTHD1, CCDC18, RMND5B, NOXA1, ECHDC2, GPR171, BNIP5, ACADSB, SLC35A5, MMEL1, NLRP9, STK38, SUSD3, CD6, LEAP2, TMEM108, PLEKHB1, FAM184B, CEACAM6, TTC9, EMP1, RIBC2, FOXI1, ZNF112, TSPAN19, HVCN1, WFDC2, MMAA, BPIFB2, TTLL9, B9D2, CPEB3, NFE2L3, DRD1, TMEM183A, DYDC1, SEMA4D, ATP10B, KNCN, NCOA7, ATP2A3, TIMELESS, TXNIP, BARD1, SLC18A1, TBL1Y, CBLN2, SSTR4, C2CD4D, NBEA, NOS2, MYLIP, FANCG, TRPV6, ZBBX, TMPRSS11E, PTMA, SLC14A1, SH3BGRL2, PRSS36, PBX4, SCML4, NAALADL2, DBH, KIAA1217, LYN, EEF2K, RIPPLY3, GGTLC1, AGR2, FZD5, RIPK4, TMEM220, BRPF1, GINS4, FAAH2, DMBT1, HAAO, MUC20, RBMXL1, PRR15L, HAUS5, KLRC2, CCDC74A, RARB, C8G, PARD6A, GYS2, PDHB, ZBTB8B, HP, TCF19, ZNF345, EIF4ENIF1, APOBEC3D, SLC24A5, RAB11FIP1, EHF, KRT4, QRICH1, SIDT1, PYHIN1, ZNF527, MUC21, PTER, VPREB1, CYB5R5, PGBD2, D2HGDH, VAMP1, IRF4, DUOX2, SOWAHA, CLCA4, ING1, TSC2, TARM1, SLC22A16, WDR87, MORN1, CBY3, ASTE1, DGLUCY, GABRB2, CXorf65, FDCSP, C10orf105, FANCC, ARHGAP4, IMPG1, PER2, DHRS13, GNMT, MLLT1, CHRM1, TMT1A, STAR, SORT1, RABGAP1L, CCR6, APPL1, ZNF747, SPRR3, KLRC3, WFDC6, FANCD2, COL23A1, THEMIS, PRMT2, TMSB15A, RHOXF1, TPPP2, DHTKD1, GOLT1A, SP5, EOMES, UBASH3A, GCH1, MRTFB, GOT1L1, SLC37A1, ASCL3, DNAH1, SNAI3, DYDC2, WDR97, LRCH4, TREH, KL, MFSD1, LHFPL1, CDH7, ESPL1, MUC4, C1orf141, DRGX, MEF2B, RPGRIP1, USP30, PSIP1, SLC28A2, CELF4, CCDC88C, ATG3, ZNF420, AASS, ERBB3, ZNF554, KNTC1, E2F8, E2F1, PARD6B, CCDC7, TSPYL6, CHRNA2, ZMYND10, IL17REL, ANKS1B, POLD3, SIGLEC11, INTS6L, ZNF732, SMC3, NICN1, ASMTL, VWA3B, SLC9A9, HOXB1, STS, SYCP3, THAP9, GOT1, CFAP44, TFF3, HMGCS2, ZNF763, EML4, DEK, TMEM232, ZSCAN30, BRWD1, FGF3, SLC26A1, KLRB1, NKG7, ZNF577, ING3, PCDHA1, BCL3, SPACA4, ALDH1L1, TRIM43B, THAP10, GATM, MPPE1, NKX6-2, WBP2NL, SLC22A8, INTS9, CNOT8, JADE1, FBP2, CLNK, B3GAT2, SYCE1, SPINK8, LRIT3, HEPACAM2, NGLY1, ZNF324B, MGAT3, DYNC2I2, PRB3, AKAP17A, EIF4EBP3, XRCC1, HTR3B, C1orf210, USP4, WDR38, GIN1, ADGRG5, CXCL17, NPBWR2, RANBP3L, C1QL2, SLC9A8, OXER1, FEM1A, RNF150, SLC12A7, LRRC37A, TNFRSF13C, PHYKPL, SYCE2, KLHDC7A, ZNF780A, SLC2A4, KIF25, COL4A4, IL12A, PRIM1, PCNA, GCA, DAND5, SHISA8, LGALS9, FUCA1, KGD4, GTPBP8, RPA2, FCRLA, FABP2, RAB26, PRH2, ZNF470, SLC6A16, GARIN4, MAP3K15, KLKB1, COQ10A, NPHS2, DCAF11, CDC42EP4, FOXD4, LCN12, CELSR3, ENTPD4, KIR3DL2, AGBL3, APOBEC3B, IL27RA, USP20, CTC1, PRICKLE4, IRX6, CNOT10, ISOC1, CIMIP2B, FAM3B, CHRFAM7A, NSUN7, GLT6D1, BCAS1, C7, PLD5, CRABP1, UPB1, ZBTB49, PNMA5, VPS26C, CHAF1B, DTX2, ADGRF1, RAB36, SLC9A4, MMP21, ZNF347, SIGLEC16, CEBPD, SIT1, SYNRG, CEP15, CCDC160, RAB42, KIR2DL3, SYK, ZNF33A, ZNF83, GRK6, NPPC, DBX2, FAM184A, IRAK3, TSSK3, KRT40, RSBN1, NYNRIN, ATOSA, REN, POGLUT1, HMSD, TAAR1, C1QL3, LHFPL4, CYP2D6, PYDC1, GOLPH3L, PIK3IP1, HADH, SLITRK5, POLQ, AICDA, DKK4, CCDC157, ALDH16A1, PNMA3, DCST1, UGT2B17, C16orf96, PTCHD3, RBM47, PIM2, ADRB1, PPIL3, SEMG1, LY75, NT5DC1, TYK2, MYO6, PRDM15, LY9, CAMSAP1, KASH5, CYB561, BRD8, RGL4, ZNF782, HNRNPUL1, ARID1A, GNG8, DMXL1, ADAMTS17, IKZF2, DRC5, CYP4A22, HMX3, ICOSLG, BTBD18, SNX31, CLSPN, SLC6A19, SRD5A2, ANXA9, SVIP, FMO3, ARSD, ARK2C, SPNS3, SPIB, GPRC5C, VWCE, XBP1, CHADL, CNOT6L, KCNB2, CIBAR2, SH3BP5, RHBDL3, CD200, ESRRB, SLC13A1, CCR7, PIERCE1, FHIT, SLC16A6, SUOX, SLFN13, PIGN, TRAPPC10, TMIGD2, ZNF33B, RIC3, GCHFR, ACAP1, KIR3DL3, NCR1, ACAD8, NR1D2, OGG1, TAFA4, MRGPRE, RERE, ACOX1, WNK4, OR52N2, SLC25A23, LPO, LTF, RNF32, CSN2, ANO4, SREK1, CR1L, OVGP1, OSBPL11, ZNF552, ENPP6, CCDC17, TLR10, ZDHHC15, LHX2, BTNL2, OR6S1, YBX2, GGA2, CSH2, PHLPP1, GFI1B, HOXB13, SERPINI2, ZNF718, ERICH3, AIRE, FOXE3, CDKN2C, GPAT2, CLMN, KCNH4, HIRIP3, ZC2HC1A, MID1, TTC16, RALGAPA2, ZNF595, ARSF, HSD17B13, ATP5F1A, BCL2L11, SLC26A2, IQCN, PPWD1, BICRA, RRM2, UCP2, ADH6, SOX8, ZNF831, PKHD1L1, FOXD4L3, IHH, TFDP2, SRY, NLRP14, CEACAM3, PDIK1L, CRHR1, MAP3K5, LIG1, AMIGO3, CRTAM, RORB, UBD, PRSS55, ODAM, GALNT4, SYT10, HIGD2A, CP, NASP, ALDH2, NAAA, PITX2, FCAMR, ST6GAL1, ICA1, CCDC88B, UGT2B28, KRTAP5-8, INPP5F, CBX7, IL19, ZNF566, RSPH9, CAPN8, CSF2RB, SELENOK, S1PR4, SCAP, TAS2R10, FBF1, C1QTNF8, RTKN2, SYNJ1, NPB, PRSS12, C3orf38, MBNL3, CTRC, PIP, SLC4A10, NR2C2, HENMT1, UCK1, CACNA1D, CBLN3, SLC25A35, CDKN2AIP, MOXD1, TLE5, GCK, LRRC26, NOVA1, POU5F1, PADI1, FAM117A, SYTL3, MANEAL, TCEANC, TYMS, TNFRSF11A, ZBTB40, MYBPC3, IL2RG, BFSP2, ARHGAP45, PAX1, ZNF490, MS4A8, TXNDC16, ART4, TSGA10, ENPP3, ACSM3, SLC44A3, FIG4, CPPED1, FBXO5, FBXW5, ENTREP1, EYA2, ZNF540, ZNF101, FRRS1, ISL1, ZXDC, GPR31, SCUBE2, HACL1, TCIM, GPR25, CBFA2T3, TMEM150C, NCOA5, GPR150, PASK, SLC4A4, SLC16A7, PROCA1, OCLN, CAPN13, DTNBP1, MCM2, ZNF875, MCM6, RNF19A, AGFG2, PCP4, NOL4, APBA3, CAPN14, TFAP2B, NFIA, POLH, GLUL, GIPC2, TCF24, DCST2, ZNF619, TMEM72, C5, DRC1, ADARB2, GJD3, MCF2L, OR52W1, WDR19, DZIP3, CEP63, EPHX3, PCBD2, DERL3, VSTM2L, DNAH9, SPATA3, ABHD5, PKDCC, FAM186A, STAG3, TSPAN8, MORC4, KCTD3, RUFY4, DNASE1L3, SMC1B, PACRG, ZFHX2, DCAF16, UTY, BPIFB1, ADCY6, NCF1, TRIM43, TYR, NRIP3, OR8S1, KLRF1, ZNF683, BCO1, SYNGR3, SMPDL3B, SLC5A8, C6orf118, SLC17A3, FOXP2, VNN1, MGMT, C11orf42, TLX2, ZNF780B, ID2, TULP1, HCN4, ZNF132, CACNA1F, ZFP14, RSPH1, SMC1A, ZNF266, CEACAM7, SPOCK2, FOXP4, COQ2, TARP, PRPS2, ZNF641, LIX1, SFXN2, C14orf39, RNF157, TIFA, MGA, GTF2IRD2B, SSBP2, KCTD6, STRADA, N4BP3, CRISP3, GPATCH1, ZNF488, C18orf54, ARMC3, SPAG6, IYD, ZNF17, RIMS1, PFKFB1, SGPP2, ASB17, TSPAN1, FRAT1, TLE2, IZUMO1R, SRRM1, CFAP95, PHIP, INSM1, KRTAP5-9, SLC1A2, CROCC, CDC25C, GPR15, PCDH8, ZNF10, XKR4, SLC15A2, CLIC6, JAK3, NUSAP1, DDHD2, ZFP62, PRR4, GNE, CFTR, ATP6V0A4, WNT1, GTSF1L, GRIN2A, XKR5, SOX10, MYB, HES3, CFAP276, LIMD2, GPD1L, CLUL1, PPP1R37, ADCY5, RIBC1, SP9, SCGB3A1, MZB1, PAOX, CTTNBP2, FYB2, GRIPAP1, CCL25, TAF7L, C1orf87, SLC12A6, DRC7, ACP3, BRME1, FBXO34, SMAD1, FAM81A, ADAMTSL3, DFFB, WDR48, UGT2A2, WDR49, GHRL, SAT1, RNF133, ACACB, LGI2, CENPU, TIMM21, HIVEP1, GGT6, SIM1, TMPRSS2, BMP3, TOGARAM2, KLF1, FABP7, OXR1, CD5, NCK1, REC8, KLHDC7B, MZF1, CREB3L4, TRPV5, SKAP1, ZNF396, ZBED3, PTPN13, LRRC56, DOC2B, MTERF4, KAZALD1, HIBCH, CHDH, IKZF3, FOXD4L6, PWWP2A, CNDP1, PENK, SLC7A3, MYO5B, EAF2, CDC42SE2, FOXN4, CYP2C19, PTPRN2, ZG16B, SOWAHB, CENPH, KLRG1, AJM1, MUC5B, FAM120C, DEPDC5, LRRC46, INKA2, DRC9, EFCAB5, KIR3DL1, CGGBP1, ZDHHC23, IQCB1, KIT, SPATA6, CDKL3, ZFR2, CD79A, SPMIP8, CRIP3, SERPINB12, NOX1, LDHC, YPEL1, DOCK3, SLC49A4, ZNF672, ZFY, TRMT2B, FAM111B, MAP3K14, PAQR8, RBBP7, NWD1, AKNA, NARS1, NRL, IL34, LIME1, SETMAR, PFN3, MUCL3, TMSB4Y, RAB19, SGO1, PMAIP1, IL36A, RMI2, IFT172, TRAPPC12, RASSF5, VSIG2, ALDH1A2, CDC7, MAMDC4, TMEM132B, GBX1, C3orf49, TEX15, ZNF667, RBBP4, PIDD1, UBXN11, TAPT1, FEZF2, SIGIRR, DEPTOR, ZNF257, PNPLA7, ILDR1, JCHAIN, NKX2-3, CYP2E1, NAT1, KLF11, B3GNT6, CCL20, TEDDM1, SETD2, ZNF564, MED12, CEP120, CCNE2, MS4A1, DIO1, DNMT3L, VHLL, ANKRD6, BANK1, PRXL2B, CASP9, CD160, LSM3, MNS1, TAF8, FCRL3, HDHD2, TRAF1, TP53, DNAH6, DBP, AIPL1, ARB2A, TLR9, ABHD17C, ST6GALNAC1, SMC2, C16orf89, SLC26A9, TSPOAP1, FOXD3, DHRS3, IDO2, ZNF236, EPHA6, CEACAM5, RABL3, DCANP1, COXFA4L3, DNAJC13, CYTH1, TGM7, PLEKHH3, SLC17A2, ITGB3BP, SNX22, PDCD1, NSMCE4A, KREMEN1, ALDH5A1, ORMDL3, FFAR1, CAPN7, GAD2, UPK3A, ADGRD2, GPBP1, BDH2, NEDD1, SLF1, ARHGAP23, DCP2, FUT7, LYPD2, ASF1B, GLYATL2, SULT1E1, HTRA4, ATP13A4, SEC31B, GRAMD2B, AR, RASSF6, ROPN1B, PTPRH, PLA2G2D, NEK8, TTC21A, EPC1, ZSCAN16, C3orf70, ZNF837, FXYD2, NDRG2, AGPAT3, ADH1C, SAMD10, SRGAP3, TMC8, ETNPPL, PMEL, ZNF879, PARD3B, ATF5, PISD, DDX25, IL26, CR2, VILL, CCDC146, NR1H4, TCEA3, VRK2, LIFR, NEURL3, VSX2, POLE, ZNF541, DMRTA2, PLAAT5, MAP1LC3A, ZNF37A, RND1, CHRNA3, IGFALS, RC3H1, ASB9, MAPK4, CYP11B1, CLDN3, FTHL17, SACK1E, MED23, RNF183, FOXD4L1, GRM7, LENG9, KDM3B, GP2, CFAP43, ZC3H4, BHLHA9, PPFIBP2, ZNF649, CCDC24, GOLGB1, PPIP5K2, P4HTM, ZNF709, CASP3, ITIH1, SERINC4, LTA, KRT78, GHRHR, EPB41L1, WDTC1, BCKDHA, FAM177B, L3MBTL2, CPEB1, APOBEC3C, ADAD1, ASB8, MAML3, SLC60A1, TMEM143, SLC13A2, TASOR, HUNK, CLEC1A, TULP2, SOX14, KRT24, VNN2, BTLA, CFAP221, SCGB2A1, GRAMD4, MIS18A, ADAM22, TCEANC2, GZMH, HIPK1, PCP4L1, CAB39L, CGNL1, MYRIP, MKRN2, IGLL5, SENP7, CLK4, WASF2, EPS8L3, GGT1, LRFN2, CAPN5, MBOAT1, CRB2, CEP44, NSD2, ELF2, KRT36, PODXL2, ERN2, CD40LG, CDKN2A, TDRD9, KCNJ10, PRKAB1, DRC4, HPCA, SERPINB11, IL23A, VHL, LIPH, ABCA7, SSBP3, TNFRSF13B, CEP135, LRRC31, ZMIZ2, KRTAP12-1, MXD3, ADH1A, CLDN1, OR6V1, HTR3A, FOXO4, BICDL1, PRKAR2B, SFI1, HES1, PDE6A, ZNF613, ARRDC5, SPEF1, TEX28, TXNL1, FAM171A1, ANKRD28, RAPGEF6, DGCR8, FMR1, NEBL, KCNS1, CD200R1, HLTF, SMAD4, ECE1, ZNF783, CBX5, FCRL1, TESC, NEK10, ANKMY1, GLCCI1, ELAC1, RBP3, BTNL9, ADNP2, LANCL3, DYRK1B, CFAP65, FUT5, CLIC2, SPHK2, GK3, IL17C, AMY2B, SMARCA2, BMP10, CDK2, GMNC, SUSD4, MBNL1, ANKRA2, ZNF24, KIF15, SAP30, CHMP7, ZIK1, CARD9, GKAP1, AGAP5, PLXNA2, PVRIG, B3GALT5, ACBD4, ASRGL1, KSR1, MGST2, SPACA5, CNTLN, GPR55, KYAT3, BCL11A, SUN5, DEAF1, PARM1, FCER2, CCDC66, ZNF76, ZPBP2, CLK1, CPNE5, MAT2B, CDKN1C, ATXN7, ZNF425, GPR62, BPIFB4, ATP9B, LIPI, MAGI1, PLSCR4, PTGDS, BMP15, URB1, GSDMB, GRAMD1C, WEE2, CABLES2, SORCS1, PHACTR4, ASCL4, RNF212, OR14I1, CCDC60, CFAP73, FCRL5, CHST9, IGFBPL1, BPIFB3, SMC5, KRTAP3-2, CFAP47, DNAH8, MCM5, C1QTNF4, RSPH4A, ZNF354C, LYZL4, CUL9, FOXQ1, NUDT6, GABBR2, TCP11, KCNQ1, TACSTD2, SV2B, ENPP4, SLC68A1, SLC34A2, GLYATL1, FAM107A, CHPT1, SH2D1A, CCL19, CYP2F1, ZNF182, SEC11C, SEC14L5, MDM2, QDPR, STMN1, GMDS, NR3C2, GP1BA, IL20RA, ZNF41, SH2D1B, OTP, C8orf74, PNOC, IGSF5, CNR2, ETV6, UMODL1, TSSK4, ELF3, CEP70, EDN2, SLC35E2B, SOHLH1, HELQ, EEIG2, CD177, WDR31, CCNI2, POLA1, GEN1, CNTRL, ALKAL2, TEKTL1, CNTD1, REPIN1, ZMAT1, ANKRD65, CLDN10, FUZ, STAP1, BCL2L15, IL1R2, RRAGD, MTMR7, DONSON, LYLDT1, NOXO1, GH1, STING1, CALML4, HP1BP3, KRTAP16-1, MTMR1, SLC27A6, NHSL3, ALDH6A1, RALGPS1, RNASEL, GDF7, KRT38, CFAP141, CLDN2, CPT1B, ISM2, CARF, SPIC, MACROD2, C2CD2, IL5RA, SCAI, NIBAN3, HEMGN, TMEM80, TMEM213, ERO1B, TRMT9B, JMY, TM7SF3, ASS1, CIMIP4, ASAH1, IZUMO4, LARS1, TMPRSS11A, ZNF75D, MUC13, FAM3D, FAF1, TTC24, EFCAB7, PSPC1, GPR137C, NKX2-6, OR7D2, FOXRED2, BPIFB6, TMEM156, CD3D, GPT, CLGN, NUP62, GSX1, ZNF443, KRT15, DDX46, CX3CL1, CHST4, ZNF169, APOO, ZFAND4, FRZB, MAU2, C1GALT1C1, PKD2L1, ACSM1, CLINT1, SLC22A24, FAM13B, SPICE1, ITGB7, TXLNA, LIPE, POU2AF1, TMPO, SAP30L, GALNT17, CYP4Z1, TRIOBP, EPHX2, IDO1, ABCB1, NMU, SYP, IL23R, PTGR3, YTHDC1, PAX6, RASGRP2, TRAT1, CFAP100, GRHL2, SPAG17, DNAH7, LAT, CENPC, SH2D4A, MCM3, TF, PIK3R4, WDR6, ZNF684, PRIMA1, HNRNPU, RINL, IL2, CCDC28B, ZYG11A, SPACA3, EDRF1, CDK19, CHAD, TGM3, RSPO1, RAB37, CIMIP1, PLEKHA7, OR52N4, KLHL14, RELB, MCPH1, PRR23C, HS3ST1, DSCAML1, SRCAP, KIAA1328, PCM1, POLE2, MAB21L4, CUL3, PIK3R3, COL9A1, MUC16, TSPAN32, PPM1D, C4BPA, IRAK2, CSAD, TESK2, FHIP2B, RFX1, SEMA4A, LOC728743, LRRC7, MLLT6, TNFRSF17, NFKB2, MIGA2, SFMBT1, SENP1, ASH2L, CCDC33, SAMD13, NUP210L, C16orf78, WNK2, PCGF5, CDKAL1, CHAF1A, ABCD2, CASR, TSHZ1, BCL2, SLC7A2, ERICH6B, EMP2, BCL2L14, NYAP2, KREMEN2, ATXN7L1, SGK1, VWA3A, DNMT1, TMEM129, DLG2, ABCD3, TTLL10, VRTN, PTN, DNAH12, SLBP, CGN, CEACAM16, ANGPTL6, PLIN5, TACR2, CALML6, ADGRG2, MASP2, ARRDC2, RAD18, CCDC191, GABRQ, FCN2, IL17RB, TMTC2, TTLL4, ZNF180, CLEC2A, ZBTB44, CYP2C18, DRC3, TOP2B, YPEL3, RMI1, SRRM4, EHMT1, APOBEC3H, ZNF471, ZNF740, COL6A5, GOLGA6L1, KLRC4-KLRK1, CDNF, NR4A2, CFAP77, TOPBP1, PHOX2A, TTLL3, FCGBP, CYP4B1, BCOR, COL19A1, CD22, C6orf58, SSX2IP, TNFAIP2, SLC5A7, AK9, ALX3, LCN2, LNX1, TACR1, CASP2, VWA2, ZIM3, ORC1, MEIS1, ADGB, ADAM28, ARK2N, NKX3-1, TBR1, CRNN, TMEM63A, TLX3, SCNN1B, TM4SF5, EXOC3L4, DHFR, SORBS2, USP6NL, CA13, DENND2D, CLU, PTPRCAP, TREX1, TP53INP1, MYO3A, PRKCH, PDXK, PTPN6, RASEF, PDE6B, GABRP, KRT19, PTPN18, BPIFA1, PDZD9, IL17A, NIBAN1, GNRH1, ARSH, CLEC2D, NR1I3, CDHR3, MEI1, RNF207, MTTP, FANCL, NEMP1, VCAM1, TBC1D10C, POU5F2, KRTAP5-10, LCN9, ERBB2, LDLRAD1, SOX30, TP73, KLB, XCL2, ABHD12, STAT5A, TMEM212, MSRA, CD247, MORN5, BEND5, ROPN1L, IRF2, ANKRD33B, ACOT4, NCALD, ZNF43, ZNF157, ARHGAP33, CRACD, TMC5, ZNF300, TRIM48, KCNJ2, CCNG2, STIL, OTUD7A, CLVS2, PDE4C, KRT13, MYO5C, LCORL, TMPRSS11B, STYK1, FAM107B, STX19, C1orf146, PIK3CB, VPS45, CENPK, KIAA1143, TXK, SHMT1, MTMR14, KIF24, ATP2B2, CYP4X1, SPATA18, CSK, PER3, MECOM, ABCA3, FKBP6, USP1, APC, IRF5, ENPP5, ACBD7, DNAI1, ZNF700, STAG1, CDC20B, MARVELD2, LCOR, MSMB, ZNF80, SSTR5, SLC26A4, PPM1H, ENPP7, SP4, KCNA2, BIRC3, SGSM2, NLRP6, SLC10A5, NOTCH1, MAGIX, DLG5, RBP5, RNF17, SMARCC2, TNIP3, SYT15, RSRP1, ZNF721, DNAAF1, TSPAN12, SMG9, ZNF230, FAM216B, N4BP2L1, EXD1, LIN54, RHD, RNF135, APOBEC4, SYCP2, HS3ST4, CCDC30, PNLIP, SHROOM3, RAB28, TBX6, OR10AD1, CC2D1A, FOXA1, EPHB1, SLC44A4, ITGAD, ZNF546, TRIM31, CDH26, CFAP107, ELK4, HMGN2, CFAP46, C21orf58, TMIE, CEACAM1, ERMAP, PRRT3, SP1, BCL9, PRRG3, EPB41, FRMD1, CCDC198, CYP11A1, PIGR, NLRC3, TNFSF15, C15orf62, ARSG, KLF15, TTLL6, SAXO2, PTH2, ACTL10, EFHC2, GZMM, BRCC3, LMO4, SIM2, EZH1, RNF44, RPS6KA5, SNTN, PARP15, ING4, TDRD10, PPP1R3D, ARHGEF33, ATP8B1, ALDH9A1, UPK1A, GPR137, SELENBP1, TNRC6C, PITX1, HMX2, HPGD, ZNF808, GAS2, IQCJ, FRK, ZNF367, ARHGEF19, RGS13, STATH, CYP3A5, CLDN4, CIT, PPARGC1B, ECT2L, DDB2, SLAMF1, PLEKHH1, HLF, FAIM, CNGA4, ATF7IP2, USH2A, UHRF1, PAN2, CEACAM8, WFIKKN1, OGFRL1, SLC25A40, FMO4, LCN10, PAX9, GALNT5, OXNAD1, FXYD6, NDUFB4, CNTN2, ANKRD55, CIMAP1B, PCNT, NEURL1B, PROM1, DRC2, BRIP1, RILPL2, RAX, FCRL2, CATSPER3, DNAAF8, IRAG2, RETSAT, SLC13A4, SASS6, SLC26A8, DLG3, ANKHD1, ZWINT, ADAMTS19, FLT3, NPHS1, GSX2, GPR26, BATF, XCR1, ZFP3, CHRNA7, ZCWPW1, TLR5, OCM, PBX1, BLK, PSTK, RFX5, POU2AF2, HLA-DOB, ZNF253, TPTE2, HNF4G, FAM151A, ZNF446, DOP1B, ICAM3, SPDEF, SCGB1C1, MBD3L5, CHST6, ZAP70, TTPA, GLS2, NME5, EPB41L4A, FCRL4, CD19, RAD9B, TRAF2, ASZ1, C12orf42, ARMH1, ADH4, FABP6, GMPPB, RANBP17, PLXNB1, WDR76, SULT1B1, TRPM6, USP54, NME9, AGR3, SYT2, TDRD12, RFC5, TEKT1, DAG1, AKR1A1, NIPSNAP3B, CARMIL2, PLEKHG7, MEIOC, RAB11FIP4, AGL, GALNTL5, TFF1, TC2N, IKBKE, ZNF804B, ZNF214, BBS1, CBFA2T2, FUT6, TMEM190, PPIL6, KRTAP5-7, OLIG3, ACADM, MBLAC2, CATSPERD, MUC22, RBBP9, SUV39H1, CELA2B, HDAC6, RNF5, KEL, DENND1C, RASAL3, WNK3, TET2, CFAP52, PIK3C2B, METTL18, RBSN, PLEKHA6, ANXA11, TCERG1L, CCDC97, MBD4, PPP1R42, SNTG2, PARP16, HMGN5, TMCO4, DUSP28, CD79B, CYP2A13
Column: pgen.1008250.s011.xlsx-DESeq2_Atypical_Genes-Unnamed_0

Paper: PMC6657958 (part 2 of 4)
